Source: Rummagene, which extracts columns of genes from supplementary tables. Genes are given as human symbols even where the study used another organism, and not in the table's order.

Genes (8): KCNK10, KCNK2, KCNK4, PIEZO1, PIEZO2, STOML3, TRPA1, TRPV4
Column: 41467_2022_29562_MOESM8_ESM.xlsx-Supplementary_Fig_10-Unnamed_0

Genes (559): A2ML1, ABCA10, ABCA12, ABCC2, ABCG2, ABI3BP, ABLIM2, ACE2, ACOX2, ACP3, ACTL8, ADAM28, ADGRE2, ADGRF4, ADPRHL1, ADTRP, AGA, AHNAK2, AKR1B15, AKR1C2, AKR1C3, ALDH1A1, ALDH3A1, ALDH3B2, ALOX15B, AMDHD1, AMOT, ANGPT2, ANGPTL4, ANKRD22, ANKRD29, ANKRD33, ANKRD34B, ANKRD35, AOC2, APCDD1L, AQP3, ARHGAP42, ARHGEF4, ARID5B, ARL14, ATP2B1, BMP4, BMP6, BMPER, BSN, C10orf143, C14orf132, C1R, C1S, C4BPB, C7orf57, CA12, CA2, CACNA1E, CACNB4, CALB1, CALCRL, CALML4, CALML5, CAPS2, CASP14, CCDC126, CCK, CCL22, CCL5, CCN3, CCNB3, CCR3, CD109, CD163L1, CD177, CD180, CD22, CD4, CD70, CD74, CD8A, CD93, CDHR5, CDKL5, CDKN1C, CEP15, CEP295NL, CFAP70, CFB, CH25H, CIITA, CLEC7A, CLGN, CLK1, CLMP, CLU, CMPK2, CNNM1, COL17A1, COL5A1, COL6A3, COL7A1, CPE, CPEB2, CPM, CPT1A, CREG2, CRISPLD2, CSAG1, CSAG3, CSF2RA, CSGALNACT1, CSTA, CTSE, CTSL, CTSO, CXCL10, CXCL11, CXCL12, CYP1B1, CYP3A5, CYP4B1, CYP4F12, CYP4F3, DAPK1, DDIT3, DDX60, DDX60L, DEPDC4, DGKG, DHRS2, DHRS9, DMGDH, DNAJC28, DNER, DPP4, DRC2, DSC3, DSG3, DUSP10, DUSP15, EDIL3, EN2, ENG, EPGN, EPSTI1, ERCC6, ERP27, ESM1, ETFBKMT, EVI2B, F8, FABP4, FAM186B, FAM25A, FAM3D, FAM9B, FAR2, FBN1, FFAR2, FGFR3, FHDC1, FLRT2, FLT4, FOXE1, FRY, FTH1, FXYD3, FXYD4, FZD1, GABBR2, GALNT15, GAREM1, GATA2, GBP2, GBP4, GBP5, GCLC, GCNT1, GCNT3, GCNT4, GDPD3, GFPT2, GJA1, GJA4, GJB6, GJC2, GLI2, GNG2, GPNMB, GPR37, GPRC5D, GRAMD1B, GREB1, GREB1L, GRHL3, GSDMC, HECW2, HERC5, HERC6, HKDC1, HLA-DMA, HLA-DMB, HLA-DOA, HLA-DPA1, HLA-DPB1, HLA-DRA, HLA-DRB1, HLA-DRB5, HOMER2, HR, HRH1, HSD17B2, HSD3B1, HSPA12A, HSPA1L, HSPB8, HTR3A, IFI16, IFI27, IFI44, IFI44L, IFI6, IFIH1, IFIT1, IFITM1, IGFL1, IGSF3, IGSF9B, IKZF3, IL1R1, IL1R2, IL1RN, IL20RB, IL7R, INPP5D, IRF7, IRX3, ISG15, ITGA11, KALRN, KBTBD8, KCNG1, KCNQ1, KCNQ2, KCTD15, KDM7A, KITLG, KLF13, KLF4, KLHDC7B, KLHL28, KLRC2, KPNA7, KRT23, KRT5, KRT6A, KRT6C, KRT9, KSR1, KYNU, LAMA3, LANCL3, LARGE1, LCA5L, LGR6, LHFPL2, LMOD3, LPL, LRP3, LRRC32, LSAMP, LURAP1L, LY6D, LYPD1, LYPD3, LYPD6B, LYST, MAFB, MAK, MAL, MAOA, MAOB, MAP1B, MAPK8IP2, MARCO, MATN4, MEOX1, METRNL, MFAP5, MGP, MMP28, MMP7, MMP9, MMRN1, MOB3B, MRAS, MSX2, MTCP1, MX1, MX2, MXD1, MXRA5, N4BP2, N4BP3, NALF2, NAP1L2, NAPSA, NCF2, NDRG1, NECTIN4, NEURL3, NEXN, NFE2, NIBAN1, NKD1, NKD2, NKX2-8, NOS3, NOXRED1, NPL, NPNT, NPTX1, NRCAM, NTSR1, NUPR1, NUTM2D, OAS1, OAS2, OAS3, OASL, OGDHL, OLFM1, OLR1, ONECUT2, ONECUT3, OSBPL6, OSGIN1, OSTM1, P2RX6, PAG1, PANX2, PAQR5, PARP9, PCDHB13, PCDHB14, PCDHGA11, PCLO, PCSK6, PDE9A, PDPN, PDZK1IP1, PELI2, PGBD5, PHYH, PI3, PIEZO2, PIK3C2B, PIK3R3, PIP, PKP1, PLA2G4A, PLA2G4C, PLA2G4E, PLA2G4F, PLAAT2, PLB1, PLCXD3, PLD4, PLIN2, PLPP3, PLSCR4, PNPLA1, POF1B, POSTN, PPFIBP2, PPP1R3C, PPP2R2C, PREX1, PRODH, PROS1, PRRT4, PTGER2, PTPRM, PTPRN2, PTPRR, PXDN, RAB3IL1, RAB7B, RAET1E, RAET1G, RASGEF1A, RASGRP1, RASGRP3, RASSF10, RBKS, RBP4, REEP1, RELN, RFLNA, RGPD8, RGS4, RHCG, RHOU, RIGI, RIPOR2, RLBP1, RMDN2, RNF144A, RNF152, RNF43, ROBO4, RORA, RSAD2, RTN4RL1, RTN4RL2, RUNDC3A, RYR1, RYR2, RYR3, S100A2, S100A7, S100A8, S100A9, S100P, S1PR1, SACK1B, SAMD9, SAMD9L, SAMSN1, SCARA5, SCN1B, SDCBP2, SDSL, SEMA3C, SEMA3G, SERPINB2, SERPINB3, SERPINB4, SERPINE2, SFMBT2, SFTPD, SGPP2, SH3PXD2B, SHANK3, SHE, SHLD1, SIPA1L2, SIRPB2, SIRT4, SLC16A14, SLC16A4, SLC16A6, SLC22A15, SLC22A3, SLC26A2, SLC28A3, SLC2A13, SLC2A3, SLC30A2, SLC43A2, SLC47A1, SLC47A2, SLC6A14, SLC9A9, SLIT1, SLPI, SMAD6, SMAD9, SMPDL3A, SNAI2, SOX18, SPARC, SPDYE2, SPDYE5, SPDYE6, SPINK4, SPINK5, SPON1, SPRR1B, SPRR2A, SPTSSB, SRPK3, SRRM3, ST8SIA4, STAB1, STAT1, STON2, STRIP2, SULT2B1, SUSD5, SYNC, SYPL2, SYT14, SYT7, SYTL5, TAS2R4, TAS2R5, TCHH, TENT5A, TEX15, TFF2, TIE1, TINCR, TLR2, TMEM200A, TMEM204, TMPRSS13, TMPRSS9, TNC, TNFRSF11B, TNFSF13B, TNFSF15, TNFSF9, TNS4, TP63, TRABD2B, TREML2, TRIM22, TRPV2, TSACC, TSPAN11, TSSK6, TTYH2, UGT1A6, UNC13A, UNC5A, UPK2, USP18, VCAN, VWF, VXN, WNT11, WNT9A, XAF1, XK, YBEY, ZBP1, ZBTB7C, ZNF112, ZNF114, ZNF136, ZNF253, ZNF257, ZNF292, ZNF397, ZNF44, ZNF441, ZNF442, ZNF566, ZNF571, ZNF572, ZNF585A, ZNF587B, ZNF624, ZNF66, ZNF682, ZNF704, ZNF780A, ZNF799, ZNF823, ZNFX1
Column: 41467_2022_29562_MOESM5_ESM.xlsx-DEG_Chip_vs_human-Increase_Alveolar_Chip
Caption: also seen in human lung during the transition from fetus to birth (Supplementary Data **3**)  Supplementary Data 3

Genes (546): AANAT, AASS, ABCA1, ABCA3, ABHD8, ACBD7, ADAMTS1, ADAMTS10, ADAMTS12, ADAMTS15, ADAMTS6, ADAP2, ADGRF5, ADGRG5, ADHFE1, ADM, ADRA1B, AGBL2, AGFG2, AK5, ALPK3, AMN, ANG, ANGPT1, ANKLE1, ANKRD2, ANKRD34A, ANO9, ANXA6, APLN, APOBEC3B, AQP1, ARC, ARG2, ARHGAP33, ARHGAP45, ARHGEF25, ARL4C, ARRDC2, ARTN, ASGR1, ATF3, ATG16L2, ATP6V0E2, ATP8B2, ATP8B3, B3GNT7, B4GALNT4, BCAS1, BDNF, BEST1, BIK, BLK, BMF, BNC2, BRSK1, BSPRY, BST1, C16orf86, C2CD4C, C6orf15, C9orf152, CA11, CA9, CACNA1F, CACNB3, CACNG6, CALB2, CAMK2B, CAND2, CARD10, CARMIL2, CASKIN1, CAVIN2, CBLN3, CBX6, CCDC187, CCDC33, CCDC74B, CCDC80, CCN1, CCN2, CCND2, CCNI2, CCNJL, CCR10, CD14, CD300A, CDH2, CDH5, CEACAM6, CFAP119, CFD, CFP, CGNL1, CHRNB1, CHST13, CHST14, CHST6, CLCNKB, CLDN11, CLDN3, CMTM3, CMTM7, CNGA1, CNTNAP1, CNTNAP3B, COBL, COL13A1, COL18A1, COL8A1, COL9A2, CORO1A, CP, CPED1, CPNE7, CRACR2B, CREB3L1, CRYGN, CSF1, CST6, CXCL2, CYGB, CYP11A1, CYP24A1, CYP26A1, CYTH3, DAGLA, DBN1, DBNDD1, DCDC2, DEFB1, DENND2A, DENND3, DEPP1, DHRS3, DKK3, DLG4, DLL1, DNAH12, DNAH5, DNALI1, DOK1, DPEP1, DPF3, DUSP1, DYSF, EBF4, EBLN2, EDN1, EFEMP2, EFNB3, EGFL8, EGR1, ELF3, ENTPD8, ENTREP1, EPB41L1, ERN2, ESPN, ESX1, ETNK2, EXOC3L4, EXT1, FADS2, FADS3, FAIM2, FAM131B, FAM167A, FAM171A2, FAM171B, FAM20C, FAM3B, FBLN7, FBN2, FBN3, FBXO2, FGD2, FGD3, FGF19, FHL2, FILIP1L, FOS, FOSB, FOXA1, FOXJ1, GABRP, GADD45B, GARIN2, GBX2, GFRA3, GIPR, GLRB, GOLT1A, GPR161, GPR173, GPR176, GPR20, GPR37L1, GPRC5A, GPRC5B, GRAMD1A, GRB7, GRIN1, GRPR, GSDMA, GSX2, H1-4, H3C12, H4C3, HCAR1, HDAC5, HEG1, HES1, HES2, HIF3A, HIPK4, HMGA1, HOXA1, HOXA2, HOXA3, HOXB2, HOXC10, HSPB1, HSPG2, HYAL1, HYI, ICAM5, IER2, IER3, IGFBP6, IGFBP7, IQCK, ISLR, ISLR2, ISYNA1, ITGA7, ITGB1BP2, ITGB3, ITPRIPL1, IZUMO4, JUN, KCNE3, KCNIP1, KIF17, KIF19, KIF25, KISS1, KLF2, KLF9, KLHL30, KLK10, KLK5, KLK6, KRT13, KRT15, KRT7, KRT75, KRTAP2-3, LARGE2, LCK, LCN2, LDLRAD2, LGALS1, LHX6, LIF, LIMD2, LMNTD2, LMO3, LOXL1, LOXL2, LOXL4, LPAR1, LRRC56, LRRC75A, LRRN4, LTB, LTBP3, LTBP4, LXN, LYL1, MAB21L4, MAP1LC3A, MARCHF4, MAST1, MEGF6, MFSD2B, MGLL, MISP3, MLXIPL, MMP11, MMP17, MRC2, MT-ATP6, MT-ATP8, MT-CO1, MT-CO2, MT-CO3, MT-CYB, MT-ND1, MT-ND3, MT-ND4, MT-ND4L, MT-ND5, MT-ND6, MT1A, MT1E, MUC2, MUC20, MUC3A, MUC4, MUCL3, MYADM, MYCBPAP, MYL9, MYO18A, MYRF, NACAD, NANOS1, NES, NFATC4, NFKBIZ, NLGN2, NLRP3, NOTCH3, NPDC1, NPR1, NR2F1, NR4A1, NRGN, NRIP1, NTF4, NTN1, NWD1, NYAP1, NYNRIN, OBSCN, OPRL1, ORAI3, OSBPL7, OSCAR, P3H2, P3H3, PACSIN1, PADI2, PADI3, PAEP, PALM, PAQR8, PARP3, PC, PCBP4, PCDH19, PCSK4, PDE2A, PDE8A, PDGFB, PDZD7, PEAR1, PEG10, PGF, PGGHG, PHETA1, PHLPP1, PHYHIP, PI16, PIF1, PIK3CG, PIM1, PKN3, PLA2G5, PLAC8, PLAC9, PLAT, PLCB2, PLEKHB1, PLEKHG2, PLEKHO1, PLK2, PLPPR3, PRELID3A, PRKCG, PRR36, PRR5L, PRSS1, PRSS2, PRSS22, PRX, PSG6, PTGER4, PTGIS, PTPRH, PTPRS, RAB15, RAB26, RAB37, RAB3B, RAC3, RAMP1, RAPGEF3, RARRES1, RASD1, RASSF4, RBBP8NL, RBP7, RBPMS, RCN3, RCOR2, RCSD1, REEP2, REN, RGCC, RGS2, RHBDF2, RHOB, RHOV, RHPN1, RIPOR3, RND1, RNF207, RNPEPL1, ROGDI, SALL2, SAV1, SBK3, SCARF2, SCG5, SCGB1A1, SCNN1D, SEC14L1, SEMA3A, SEMA3E, SEMA6B, SEMA7A, SERPINA3, SERPINA4, SERPINA5, SERPINE1, SHISA4, SHOX2, SIPA1, SLAIN1, SLC12A5, SLC16A12, SLC23A3, SLC27A1, SLC2A12, SLC35F3, SLC37A2, SLC44A4, SLC45A3, SLC4A11, SLC4A3, SLC4A8, SLC5A5, SLC75A1, SLCO4C1, SMIM1, SMO, SMOC1, SMPD3, SOSTDC1, SOWAHA, SOX12, SPAG4, SPDEF, SPEG, SPNS2, SPNS3, SPOCK2, SPTBN5, SRPX2, ST3GAL4, ST6GALNAC2, STARD13, STK39, STRA6, SVEP1, SYCE1L, SYNGR3, SYT17, TAGLN, TBXA2R, TCF7L1, TEKT2, TERT, TESC, TGFB1, TGFB1I1, TGFB2, TGM2, TGM4, THY1, TIMP3, TINAGL1, TJP3, TMC8, TMEM121, TMEM125, TMEM156, TMEM176A, TMEM178A, TMEM178B, TMEM45A, TMEM71, TMEM92, TMIE, TMTC2, TNF, TNFAIP2, TNFRSF18, TNFRSF19, TNFSF18, TNNC1, TNNT1, TNS2, TP53I11, TPM2, TRIM17, TRIM46, TRNP1, TRO, TRPV4, TRPV6, TSC22D3, TSPAN5, TTC6, TTLL6, TTYH3, TXK, UBD, USHBP1, VAMP5, VASH1, VAV1, VSIR, VSTM1, VWA7, WDR86, WNK2, WNT16, WNT5B, ZBTB12, ZFP36, ZNF385A, ZNF469
Column: 41467_2022_29562_MOESM5_ESM.xlsx-DEG_Chip_vs_human-Decrease_Alveolar_Chip
Caption: also seen in human lung during the transition from fetus to birth (Supplementary Data **3**)  Supplementary Data 3

Genes (640): ABCA3, ABCA7, ABCG1, ABHD14B, ABHD5, ACACB, ACADSB, ACCS, ACE, ACER3, ACKR3, ACOT2, ACP5, ACSL1, ACSL5, ACSS1, ADA2, ADAMTSL4, ADGRE5, ADPRH, ADTRP, AKR1C3, ALDH1A1, ALDH1A2, ALDH2, ALDH3B1, ALOX15B, ALOX5, ALOX5AP, ALPL, ANK3, ANPEP, AOC3, AP5B1, APIP, APOC1, APOE, APOL1, AQP1, ARHGAP18, ARHGAP30, ARHGAP4, ARHGAP45, ARHGDIB, ARHGEF3, ARHGEF6, ARL4A, ARRB1, ARRB2, ARRDC4, ARSA, ARSB, ARSD, ASAH1, ATG16L2, ATP6AP1, ATP6V1F, AVPI1, B2M, B3GNT5, B3GNT7, BCL2A1, BHLHE41, BLOC1S2, BST2, BTN3A2, C16orf89, C1QA, C1QB, C1QC, C1orf162, C1orf21, C2, C5AR1, C9orf72, CACNA2D2, CAPG, CAPS, CASP1, CASP10, CAT, CCDC152, CCDC69, CCDC88A, CCDC88B, CCL20, CCR1, CCRL2, CD14, CD163, CD302, CD37, CD4, CD74, CD81, CD82, CD83, CEACAM6, CES1, CFD, CFLAR, CH25H, CHDH, CHPT1, CHST11, CIITA, CISH, CLDN18, CMPK2, COLEC12, CP, CPE, CPEB4, CPQ, CPVL, CRACR2B, CREBL2, CREG1, CRTAC1, CSF1R, CSF2RB, CSF3R, CST3, CTBS, CTSA, CTSB, CTSC, CTSD, CTSE, CTSH, CTSL, CTSO, CTSS, CTSZ, CXCL16, CXCL17, CXCL3, CXCL5, CXCR4, CYB5A, CYBA, CYBB, CYBRD1, CYP27A1, CYP2B6, CYRIA, CYTIP, DAB2, DDX60, DDX60L, DENND2D, DMBT1, DMXL2, DNAH1, DNAJA4, DNASE1L1, DNASE2, DOCK10, DOCK11, DOCK2, DOCK8, DOK3, DPEP2, DPP7, DPYD, DRAM2, DUOX1, DUOXA1, EDEM2, EEIG2, EHBP1L1, EHF, ELAPOR1, ELMO1, EMILIN2, ENPP4, EPB41L1, EPDR1, EPHX1, EPSTI1, FABP4, FAM53B, FAM89A, FBP1, FCER1G, FCGR2A, FCGR3A, FCGRT, FCHO2, FERMT3, FES, FGD5, FGR, FHL1, FIG4, FKBP15, FKBP5, FLI1, FLVCR2, FMN1, FMNL1, FMO2, FMO5, FNIP2, FOLR1, FOS, FOXO1, FRMD4A, FUCA1, G0S2, GAA, GALNT12, GALNT6, GANC, GBA1, GCA, GCHFR, GK, GLA, GLB1, GLDN, GLIPR2, GLRX, GLUL, GM2A, GMFG, GMIP, GNA15, GNPTG, GNS, GPCPD1, GPD1, GPD1L, GPNMB, GPR137B, GPRIN3, GPSM3, GPX1, GPX3, GRINA, GRK3, GRN, GSAP, GSTK1, GUSB, HCAR2, HCLS1, HERC5, HEXA, HEXB, HLA-B, HLA-C, HLA-DMA, HLA-DMB, HLA-DOA, HLA-DPA1, HLA-DPB1, HLA-DQA1, HLA-DQB1, HLA-DRA, HLA-DRB1, HLA-DRB5, HLA-F, HMOX1, HNMT, HOPX, HPGD, HSD17B11, HSD17B4, HSD3B7, HSPA1A, HSPA1B, HSPA1L, IFFO1, IFI27, IFI44, IFI44L, IFI6, IFIT2, IFIT3, IFITM10, IFNGR1, IKZF1, IL10RA, IL1B, IL1R2, IL1RN, IL2RG, IL6, IL7R, INHBA, IQCN, IQGAP2, IQSEC1, IQSEC2, IQSEC3, IRAK3, IRF5, IRF8, ISG15, ITGAL, ITGAX, ITGB2, ITGB8, ITIH5, ITM2B, ITPR2, JAK2, KAT2B, KCNAB2, KCNE1, KCNMA1, KCNQ1, KCP, KIF16B, KLF11, KLF9, KLHL6, KMO, KYNU, LAIR1, LAMP1, LAMP3, LAPTM5, LAT2, LCP1, LCP2, LGALS1, LGALS3, LGALS3BP, LGALS9, LGI3, LHFPL2, LIPA, LITAF, LMO3, LPCAT2, LPL, LPXN, LRG1, LRP1, LRPAP1, LRRK2, LSAMP, LSP1, LY6E, LYN, LYZ, MACROD2, MAFB, MAN1A1, MAN2B1, MAN2B2, MANBA, MAOA, MAP3K5, MAP3K8, MARCHF1, MARCHF2, MARCO, MCEMP1, MCF2L2, MCOLN1, MDFIC, MFNG, MFSD1, MGAT1, MGST3, MIS18BP1, MKNK1, MLPH, MME, MMP19, MOB3C, MPP1, MR1, MS4A7, MSR1, MT-CO1, MT-CO2, MT-CYB, MT-ND4, MT-ND4L, MT-ND5, MT-ND6, MTBP, MX1, MX2, MYO15B, MYO1F, MYO1G, NAGA, NAGLU, NAPSA, NCEH1, NCF2, NEBL, NHLRC3, NLRP1, NNMT, NPL, NPR1, NR1H3, NR4A2, NR4A3, NUCB1, NUDT16, NUPR1, OAS1, OAS2, OAS3, OASL, OLR1, OPN3, OSBPL11, OSBPL1A, OSCAR, OSTF1, OSTM1, OTULINL, P2RX4, P2RX7, PAG1, PAN2, PAPSS2, PAQR5, PARP10, PCOLCE2, PDE3B, PDE4A, PDE4B, PDE4D, PDK4, PDZD2, PER3, PGC, PHACTR1, PHLDA3, PIGR, PIK3AP1, PIK3IP1, PIK3R5, PILRA, PIP4K2A, PLA2G15, PLA2G4F, PLAAT3, PLBD1, PLBD2, PLCB2, PLD3, PLEK, PLEKHO2, PLTP, PLXDC2, PNPLA6, POR, PPARG, PPT1, PREX1, PROCR, PSAP, PTAFR, PTGER4, PTK2B, PTPN18, PTPN6, PTPRC, PYCARD, PYGL, RAB20, RASGEF1B, RASSF4, RBP4, RENBP, RETREG1, RGCC, RGS19, RGS2, RHOU, RILPL2, RIN3, RIPOR2, RMDN3, RNASE1, RNASET2, RNF13, RNF130, RNF135, RNF144B, RNF149, ROS1, RRAGD, S100A4, S100A8, S100A9, SAMD9L, SAMHD1, SARM1, SASH3, SCGB1A1, SCIMP, SCNN1A, SCP2, SCPEP1, SDR16C5, SECISBP2L, SELENBP1, SELENOP, SELPLG, SERPINA1, SERPINB1, SERPINF1, SERPING1, SETDB2, SFTA2, SFTPA1, SFTPA2, SFTPB, SFTPC, SFTPD, SGK1, SH2B3, SH3BGRL, SH3BP5, SIDT2, SIGLEC1, SIRPA, SKAP2, SLA, SLAMF8, SLC11A1, SLC12A6, SLC15A3, SLC16A10, SLC16A3, SLC19A3, SLC1A3, SLC22A15, SLC22A3, SLC22A31, SLC26A9, SLC27A3, SLC31A2, SLC35E3, SLC39A8, SLC43A2, SLC46A1, SLC47A1, SLC49A3, SLC68A1, SLC7A7, SLC8A1, SLC8B1, SLCO2B1, SLFN11, SLPI, SMAP2, SMARCA2, SNTB1, SNX10, SNX2, SNX29, SNX30, SOAT1, SOCS3, SORL1, SPATA13, SPI1, SRGN, SSH2, STAC, STAT5A, STEAP3, STEAP4, STIM1, STK17B, STX11, STXBP2, SUSD2, SYK, TACC2, TAPBPL, TBXAS1, TCIM, TCIRG1, TCN2, TDRD3, TEX2, TFCP2L1, TFRC, TGM2, THBD, THEMIS2, TIAM1, TIMP2, TK2, TLR2, TLR4, TMT1A, TMX4, TNFRSF14, TNFRSF1B, TNIK, TOM1, TPP1, TREM1, TRIM14, TRIM22, TRPV2, TSC22D3, TSPO, TTC39B, TTN, TYMP, UAP1L1, UBA7, UBASH3B, UBE2L6, UBXN11, UCP2, UNC93B1, VDR, VEPH1, VIM, VSIG4, VSIR, VWA5A, WDFY4, WDR81, WFDC2, WIPF1, XAF1, ZEB2, ZFP36, ZFP36L2, ZMYND15, ZNF331, ZNF589, ZNF627
Column: 41467_2022_29562_MOESM5_ESM.xlsx-DEG_Chip_vs_human-Increase_human
Caption: also seen in human lung during the transition from fetus to birth (Supplementary Data **3**)  Supplementary Data 3

Genes (279): ACTA2, ADAMTS1, ADAMTS9, ADGRA3, ADGRG6, ADGRL2, AEBP1, AFAP1, AIF1L, AJUBA, AKAP12, ANKRD1, ANXA3, ARHGAP29, ASAP2, ASNS, ATP8B2, B4GALNT4, B4GALT2, BGN, BICC1, BMF, CACNA1H, CADM4, CARD11, CAVIN1, CBX1, CBX5, CBX6, CCDC85C, CCN1, CCN2, CCND1, CCND2, CD274, CDH1, CDH3, CDK6, CDR2L, CHST3, CLDN6, CLSTN3, CMTM4, CNN3, COL18A1, COL1A1, COL1A2, COL27A1, COL3A1, COL4A1, COL4A2, COL5A1, COL5A2, COL6A3, CRABP2, CRLF1, CSNK1E, CTNNAL1, CYP1B1, DAPK3, DBN1, DBNDD1, DCHS1, DDAH1, DKK1, DKK3, DMKN, DOCK6, DSG2, DSP, ECE1, EDN1, EHD2, ELK3, ELN, ENAH, ENO2, EPCAM, EPHB2, EPHB4, ETS1, EXT1, EZH2, F2R, F2RL1, FADS2, FAM171A1, FAT1, FBLIM1, FBN3, FERMT2, FKBP10, FLNC, FOSL1, FRAS1, FRMD6, FSCN1, FSTL1, FSTL3, FYN, FZD2, GARS1, GJA1, GJC1, GLIS2, GPC1, GPR176, GPRC5B, GPSM1, GPT2, GRB10, HID1, HMGA1, HMGA2, HS6ST2, HYOU1, IARS1, IGF2BP1, IGF2BP2, IGF2BP3, IGFBP3, IGFBP4, IGFBP5, IL11, INAVA, IPO5, IRS1, ISYNA1, ITGA1, ITGA2, ITGA3, ITM2C, JUP, KIRREL1, KLHL5, KRT17, KRT18, KRT19, KRT7, KRT8, KRT80, LAMB3, LAMC1, LAMC2, LIF, LIPG, LMNB2, LRRC42, LRRC8A, LTBP1, MAB21L4, MARCKSL1, MBOAT2, MCAM, MCM3, MCM7, MDFI, MEST, MEX3A, MEX3C, MEX3D, MICAL2, MISP, MTCL1, MTHFD2, MYH10, MYO10, MYRF, NAB2, NAV2, NCKAP1, NCS1, NETO2, NID1, NOTCH3, NRK, NT5DC2, NYNRIN, OBSCN, OCIAD2, ODC1, PAICS, PAWR, PDGFRB, PDLIM4, PDLIM7, PEG10, PHGDH, PHLDA2, PHLDB2, PKP3, PLAU, PLOD2, PMEPA1, POLR3D, PPP1R13L, PRMT1, PRSS23, PSAT1, PTK7, PTP4A3, PTPN14, PXDN, PYCR1, RAB15, RBFOX2, ROR1, RRAS2, S100A16, SACK1G, SARS1, SBK1, SEMA3B, SEMA3E, SEMA4C, SEMA7A, SERPINE1, SERPINE2, SERPINH1, SFN, SH2D3A, SH3RF1, SHMT2, SLC2A1, SLC35F2, SLC38A1, SLC39A14, SLC4A7, SLC7A1, SLC7A5, SLCO2A1, SMAD3, SMARCA1, SMOX, SMTN, SOX11, SOX4, SPRY2, SPSB1, SPTBN1, STC1, STC2, STK39, SYNJ2, TBX2, TCF3, TEAD2, TES, TGFB2, THBS2, TIMP3, TINAGL1, TJP1, TJP2, TLE2, TM4SF1, TMEM132A, TNC, TNFRSF12A, TNFRSF21, TOMM34, TPM1, TRO, TSPAN5, TUBA1A, TUBB, TUBB2B, TUFT1, TUSC3, UBFD1, UCHL1, UCK2, UGDH, VLDLR, VSIG1, XPOT, YES1, ZNF711, ZNF853
Column: 41467_2022_29562_MOESM5_ESM.xlsx-DEG_Chip_vs_human-Decrease_human
Caption: also seen in human lung during the transition from fetus to birth (Supplementary Data **3**)  Supplementary Data 3

Genes (61): AKR1C3, ALOX15B, CD22, CD4, CD74, CD93, CH25H, CTSE, CXCL10, CYP4B1, ENG, FABP4, FXYD3, GBP4, GBP5, GPNMB, HLA-DMB, HLA-DOA, HLA-DPA1, HLA-DPB1, HLA-DRA, HLA-DRB1, HLA-DRB5, HSPA1L, IFI16, IFI44, IFI6, IL1R1, IL1R2, IL1RN, IL7R, KLF4, KYNU, LPL, MARCO, MGP, MMP28, MMP7, NAPSA, NCF2, NUPR1, OAS1, OAS2, OASL, OLR1, PDZK1IP1, PLA2G4F, PREX1, PTGER2, S100A8, S100A9, S100P, SAMD9L, SFTPD, SLC47A1, SLC6A14, SLPI, TNC, TRPV2, VWF, XAF1
Column: 41467_2022_29562_MOESM5_ESM.xlsx-DEG_Chip_vs_human-Increase_both
Caption: also seen in human lung during the transition from fetus to birth (Supplementary Data **3**)  Supplementary Data 3

Genes (29): ADAMTS12, ANGPT1, APLN, B4GALNT4, CDH2, CDH5, COL13A1, CYP24A1, DEFB1, DKK3, DPEP1, FAM171A2, FBN2, FBN3, GFRA3, HOXA3, ISLR2, LHX6, MMP11, NES, NTF4, PEAR1, PLAT, PRSS1, RAB3B, RCOR2, TBXA2R, THY1, TTLL6
Column: 41467_2022_29562_MOESM5_ESM.xlsx-DEG_Chip_vs_human-Decrease_both
Caption: also seen in human lung during the transition from fetus to birth (Supplementary Data **3**)  Supplementary Data 3

Paper: PMC8993817
